Gene lists read by software from the paper's tables and supplementary files (Rummagene). Names were converted to human gene symbols, whatever the organism studied; row order is not kept.

Genes (5): CD36, GAPDH, GPX4, SCD, SLC7A11
Column: v1.xml-Table_1-Gene

Paper: PMC13566248
